Gene lists read by software from the paper's tables and supplementary files (Rummagene). Names were converted to human gene symbols, whatever the organism studied; row order is not kept.

Genes (5): ALKBH5, FTO, METTL14, METTL3, WTAP
Column: 13041_2021_Article_831.nxml--Protein
Caption: of Alkbh5, FTO protein levels also showed an age-dependent reduction in the mouse brain [5**1**]  Role of m6A in glioma pathogenesisMETTL3METTL14WTAPALKBH5FTO

Paper: PMC8290532
